Paper: PMC8126831 (part 2 of 2)
Source: Rummagene, which extracts columns of genes from supplementary tables. Genes are given as human symbols even where the study used another organism, and not in the table's order.

Column: pnas.2016322118.sd01.xlsx-clusters_GO_term_analysis-Unnamed_6
Genes (547): LSM7 SPCS2 GADD45A BSG HNRNPAB PDIA4 DNAJC7 RBM8A SEC61B TAGLN2 LGALS1 NCAPH PARK7 PGAM1 FADS1 FN1 HNRNPA1L2 CLPP SLIRP YWHAZ CENPN EMD ID1 RAB1A AMOTL2 BANF1 PLK2 GLIPR1 SAE1 MORF4L2 KHSRP PPIH AURKB BTF3 XBP1 SMS EIF4H SMAD3 CDCA3 NUCKS1 SKA2 ACOT7 H3-3B DDX5 ADGRV1 CCNB2 U2AF2 SPAG5 THBS1 SLC38A2 SDF2L1 CCNA2 DCTN3 TPX2 CELF1 PDHB IER2 UFD1 BFAR BOLA3 DSP KPNA2 MED10 EWSR1 SMPD4 PHB2 PLAUR ATP5IF1 CCN1 LAPTM4A NUSAP1 PPP1R18 RBX1 HDAC7 PTGES3 XRCC5 PARP1 HNRNPH3 ZNF90 ZWINT KHDRBS1 ZC3H15 ETNPPL CD44 IGFBP3 SBDS MSANTD3 LUM TRIO MGLL SEC61G ILF2 EZH2 TPBG LSM1 ADGRE5 SEC11A SFT2D1 DEK CCT2 RER1 CTSB NTMT1 CDKN3 H3-3A KLF2 CENPF TRMT5 KIF5B PKMYT1 TRA2B PSMD11 LSM8 SLC14A1 DHX38 YWHAH TOMM22 CKS1B TMUB1 LASP1 PLA2G2D ENY2 DIAPH1 SEC13 ATP1B3 HYI CKS2 NGDN GHITM BAG3 CIRBP HNRNPR H2AZ2 SNRPA1 RACGAP1 CISD1 CAV1 TM4SF1 ELOC GINS2 COPA TK1 CBR3 DGUOK CDK2 MCM7 SRGN EIF4G2 TYMS UBE2R2 TARS1 PSMA4 S100A16 SFPQ HNRNPD PTS SNRPG FANCI ITGB1BP1 KRT10 DLC1 HNRNPDL CDK1 NOP58 HRAS NAGK CERS2 NUCLEOLIN CAPZB MYL12B ZFP36 VEGFC MYBL2 WDR1 DAXX NDUFA12 KRTAP2-3 HINT1 CTPS2 SSBP1 IGFBP6 H4C1 PAICS BUB3 ERH SRSF9 CKAP5 UBE2L5 LDHA CCDC28B SET PSMC5 KIF20A NPTN RAC2 HSPE1 EBP TUBA1C PRSS23 ARF4 FOXM1 TPST2 PSMB3 HNRNPA3 ACAN FGFR1 MSN ELAVL1 MYOF ARPC3 AXL LOX FKBP3 PRKACA CENPA CENPL CRLF1 WDR5 PRPS1 PRELID2 LMNA TMED9 CDC42EP3 XRCC6 ZC3H7B PFN2 FEN1 INHBA KIFC1 SNRPF CAVIN3 PNISR CHPF2 SDC2 PIMREG VDAC3 FANCA TACC3 RBM17 TUBB6 PSMA1 RAB34 PTMA SMURF2 VASN H2AX VPS29 TMEM248 ECM1 MAP2K3 LSM5 DAZAP2 FZD7 MARCKS NOL12 GNG5 ID2 ANXA11 CCBE1 EIF1AX TMPO SYNCRIP FOXP1 UBE2N NDUFB6 HACD3 OR7D4 DUT DNAJC9 CSRP1 ADAMTS1 PSMD13 EIF3I KIF2C UBE2C DYNLT1 AURKA UBE2S UQCRFS1 CCDC34 SCFD2 SNRPB HNRNPF GMPPB UGCG MYH9 CIAO2B CNN3 EMP1 LSM3 PCNA CALM1 DDAH2 HMGN1 HMGB1 COX5A KRTCAP2 DDX21 PLEKHB2 JPT1 GLRX3 SNRPD1 TOP2A ATP2B4 ACTR3 CALM2 MTDH MYL12A PHLDA2 H4C13 TUBA1B SRP72 MRFAP1 TNFRSF12A TRAM2 RRM1 OSTC SF3B3 SUB1 RANBP1 CCNB1 HNRNPA2B1 JUNB RPN1 S100A6 PA2G4 CDC25B CLIC4 STMN1 HMGN2 TNC BIRC5 UBE2T ANXA5 VDAC1 H2AZ1 NR2F6 RHBDF1 ODC1 CCNI B2M OAT CKLF HNRNPH1 PDIA6 COPRS BNIP3 BRI3 ACTR2 RAB3B DAB2 H3-5 PCBP1 GSTO1 ARCN1 CXCL12 TRMT6 PENK CREB3L2 CCNL1 MYADM NCS1 SAPCD2 PSRC1 NDUFAF8 MAD2L2 PAK4 DHX15 CRKL H4C3 RHEB C12orf75 ATP6V0B SMTN PLEKHA5 TBCA CDC42 CCDC40 JUND HNRNPM SPCS3 CARHSP1 ZNF706 EXOSC9 TUBB C11orf24 NDUFC2-KCTD14 CTTN GCN1 PSMA3 PDCD6 STOML2 ARPC5 PLEKHO1 HSP90AA1 ECI1 PCBP2 IQGAP3 NSD2 RAN ACTG1 COX20 GSN CCN2 UGDH MAPK1IP1L HDGF SPCS1 MDH1 NLK UFM1 EIF4A2 PPIAL4D CAPN2 NDUFB3 WAC CACYBP ATP5MC3 TXN SNRPC PTPN14 EID1 NONO HSP90B1 GARIN5B FGF5 COPS3 LMNB2 CORO1C HMGB2 CENPW MSL2 PGK1 C1QBP FST OTUD6A MXRA8 ARL6IP1 KCTD5 TMEM14C HOMER3 SLC1A5 LGALS3 ESD SRP14 UBE2D2 UBE2K TMA7 S100A10 PSMD7 COX6C SURF4 PFN1 AHNAK PLIN3 TELO2 RFLNB EMC4 MED24 SRSF4 PLP2 S100A13 PSMA7 PSENEN GMPPA MACROH2A1 FOXD1 ERLIN1 CSPG4 XPO6 H3C1 TPM3 TMEM183A NT5E CDK2AP2 CDCA8 CRIM1 PSMD4 DHX9 COX17 EIF3E FOXC2 SPTBN1 ZMAT2 NECAP2 LYPD1 SMC4 SDSL SF3B6 TXNDC17 PLK1 SERPINE2 KIF4A POC1A GPAT4 EGR1 HMGB3 TMEM109 RNPS1 CAMK2A GTF3C6 PAFAH1B3 PXN COPZ2 FERMT2 RPA1 SRSF2 CTHRC1 PIN4 PRC1 MKI67 CDC20 IER3 GTSE1 GIPC1 ANP32B ZNF24 RRM2 DTYMK POSTN TRAPPC4 POMP UTP6 POLE3 MT1HL1 CDKN2D CFL1 MIF NOL7 FUS PTK6 PTTG1 STMP1 SSR3 HSPA5 CDH2 SNRPE COX7A2L GTF2A2 EIF3F BRK1 HNRNPA1 TMSB4X YWHAQ DNMT1 PCLAF MT1E

Column: pnas.2016322118.sd01.xlsx-clusters_GO_term_analysis-Unnamed_7
Genes (471): HTRA2 FOXN3 GOLM1 PPP2CB NXN MRM2 SHCBP1 STIM1 TEDC2 TK1 ZBTB16 GUCD1 NCAPD2 SULT1B1 GTSE1 VRK1 EZH2 EHBP1L1 ARL6IP1 TRIM27 CDK1 CIAO1 SLC25A10 AAR2 PTTG1 FOSL1 SLC39A3 PHGDH TAF3 JPT1 NECTIN2 UBE2T CEP55 RPUSD1 VPS4A ATIC BDH1 PLAT DLGAP5 ZNF358 SHISA4 LSM4 CCDC34 GLUL CCDC183 TLK1 LPCAT1 SLC1A4 RRM1 VWCE KIF4A NINJ1 MME CTNNBL1 PSME3IP1 ALDH5A1 ALDH16A1 NHSL3 TSR3 DTX2 ITGA10 CKLF CKAP2 HMOX2 CDT1 EML3 NTHL1 NCAPG BCL2L12 SPECC1L SECTM1 CPM SKA1 PSMB8 SLC36A2 UBE2S PIMREG SF3B2 DDX11 YIF1B TUBB4B IRAK1 E2F1 MT2A CNTROB GALK1 ZBTB45 HAUS5 NSD2 ECEL1 FAM111A MTCL2 GRK6 C1orf21 PSME2 CAPS2 UXS1 LRP3 DNTTIP1 DEK PBK TYMS PYGB SDC1 RAB8A MARK2 NSUN5 CLK2 IDH3G C22orf39 UBE2L6 BAP1 CHCHD10 MKI67 AP3D1 NCAPH2 ASMTL TACC3 MED25 GCAT APEH TAGLN FADS2 PMM1 FIZ1 HYI SAMHD1 CDCA3 ARMC6 PRC1 KIF18B C19orf47 NBL1 RIN1 EZR KIF22 RBMX MCM7 RNASEH2A RABEP1 CHAF1A SQOR ADRM1 TBC1D16 TNFRSF8 APBB1 HEBP1 NUP58 CLN6 MCM3 PAK1 DNM2 DHRS3 MAF1 TP53I11 MAZ NAA38 COA7 THOP1 CCNB2 RRP36 ERAL1 ASPM TOP2A TUBA1B LY6K FAM50A DONSON SWI5 ANPEP CCDC12 HMBS WNT5B IDH2 CMTM3 UNC45A IFI27L1 EME1 LYAR NOP16 YDJC SCYL1 TIMM50 EIF4EBP1 NKD2 EMG1 TULP3 MGRN1 MGAT1 DRG2 RFC3 H2AZ2 CENPF CAPG BAX MGST1 KPNA2 HCFC1R1 FAF1 SMTN RSRC1 MCM2 SRM BRD3 EVA1B BACE1 TSKU UXT AXDND1 TCEAL3 TNPO1 POP4 TNS3 LHX9 INAFM1 FEN1 SCAMP2 CHST3 PKMYT1 DNAJC9 TP53 KL FAM43A GPR137 MZT2B KIF23 SVEP1 PHF19 NME1 SPATA20 PCSK7 TROAP ANAPC7 NOP2 INTS1 KRT7 STEAP1 MCM5 SGTA AGTRAP PLK1 TIA1 ZDHHC16 BOLA2-SMG1P6 PRR11 CDC25C CTCF MTHFD1 ASF1B PTPA DDX41 CKS1B AURKA PRPF6 RBM10 ESPL1 PTOV1 PSME1 PSMB9 NCAPH TTI1 MLH3 NUDT1 SIGMAR1 PPP1R14A SH3GL1 MRPS34 GET3 LYPD3 PGP TENT5B RPS6KA2 FNDC10 LCA5 LAMA3 TSPAN17 CEP89 PPP5C JMJD8 CLIC3 JADE2 MYO19 DDX56 CENPE KIF2C SPC24 IGDCC4 CARS1 DNAJC11 SAC3D1 DTYMK SMOX WDFY1 PLXNA1 FUBP1 HJURP OSBPL5 OLFML3 PCNA PREX1 NRBP2 FOXRED1 CBR3 MEPCE HINT2 UBALD2 FASTKD4 CENPX PRRC2A SMARCD3 NNMT MXD3 AURKB CCNF ALCAM SSBP4 NT5C3B STEAP1B GINS2 INF2 KIF20A CDC20 MRPS25 RACGAP1 AMD1 CMKLR1 CKAP2L CENPM NFATC2IP CPSF1 CDCA2 CXCL16 OBSL1 DHRS7B SNX8 FOXM1 ATAD3A RBCK1 GNL1 NFIA WDR25 NDC80 IMPA2 SLC48A1 LSM2 MED15 SLC44A1 CERS6 SLC43A3 LTBR SLC44A2 SDC3 CENPS-CORT CXXC1 CCDC60 ZGRF1 GSK3A WDR18 SORBS3 ALG1 DHRSX ECH1 NCLN OSBPL10 BIRC5 KIFC1 REEP4 CCM2 MAP2K2 PNPLA4 POC1A GAS6 LMNB2 GMPPB TUBG1 TPX2 DCAF15 AKT1S1 CEP250 RPUSD3 CHTF18 FDXR JOSD1 ANGPTL4 MTLN PQBP1 CD320 PRAF2 MYBL2 POLE HABP4 TGFB1I1 ATAD5 RNF26 NFIB CCNB1 BUB1B PPM1M TCHH DDIT4 ITGA5 DRAP1 ANKRD9 GABRG3 CYP3A4 STMN1 PELP1 NUSAP1 RASSF1 BOP1 DDX39A ARHGAP10 ARL14EP CTDSPL RETREG2 CHI3L1 RETREG3 FKBP5 CDCA4 RRM2 SPAG5 MICAL1 HMGA1 SDC4 H1-10 RANGAP1 TBCD CUEDC1 TBX2 PIDD1 FLOT2 CCND3 COL8A2 CTNNB1 TWIST1 AATF SCAP TMTC1 CENPP ASL UPP1 ATRIP NRM PER1 AK2 TNFRSF1A MCM8 PHLDA3 FAM135B SRRT SMC4 PAQR3 PPDPF IMPDH1 DYNC2I2 RECQL4 ACD IPO13 NPC1 GAMT NSMF SLC26A6 TIMM23 KMT5A ANLN PTPN11 RANBP1 SAA1 UBE2C GEMIN4 NUP50

Column: pnas.2016322118.sd01.xlsx-clusters_GO_term_analysis-Unnamed_8
Genes (555): B4GALT2 CLTC MSN USP35 PRKACA PFKP NEXN PENK PRRX1 GOLGA3 MLF2 USP11 COX17 ZNF789 CA12 COMMD1 ARHGEF17 AJUBA ID1 MGLL CSTB TUBA1B GLE1 FOXC2 MT1HL1 ARID5B MFSD1 SAMD1 SCFD2 GNAI2 KRT7 PSME2 MYBL2 CRIP2 METTL17 LPCAT4 SUMO3 H4C3 EIF5B SERPINE2 PSMB3 COPZ2 PKMYT1 ACAN RALBP1 CLDND1 CXCL12 AP1S1 FKBP11 FIS1 PEF1 WNT5B COX20 DIAPH1 DAXX PLCB3 SEC61B CSNK2B DYNLT1 IGFBP7 SCAF11 PRC1 SLIT2 COTL1 ANXA2 TRIR VEGFC LOXL2 LASP1 FADS1 ARF3 PPIF ARHGDIA TUBB DCTN1 P4HA2 ACTA2 TPM1 RABGAP1 XBP1 BUD31 MFAP5 GNAS CHAF1A METTL26 DYNC1I2 COL1A1 SPOCD1 RBX1 UBR4 AURKB UQCRH CYB561 CALCOCO1 NRDC FHL2 SNX9 MAP3K20 CALU NF2 ARSJ PABPN1 PPP1R18 ACADSB EIF4E2 COA3 IRF3 FURIN SF1 BRD4 TLN1 EVI5L PTP4A2 STX1A MTPN GNB1 KRT18 CANT1 PLEKHG5 TINAGL1 SURF4 TAOK2 NANS ACTB PRPF3 RRBP1 FAM32A CDC42EP3 PPIAL4D JUND CAVIN1 DDX17 GALNT10 SRRM1 CERCAM CUL1 COL5A1 LY6K MYL4 DMPK RHOA FLOT1 FAM180A ATP2B4 IER3 ATN1 MPL NSD2 HNRNPUL1 NT5DC2 POFUT2 MAP1B HSP90AA1 ITGA3 MFGE8 PRMT1 UBE2Z RRAGC MYLK PHLDA2 DCBLD2 TAF6 CNTNAP1 CHPF CTPS2 KRTAP1-5 GSK3A BANF1 SRRM2 EIF5 ZYX U2AF2 TRIO ATP6V0E1 RGS4 CAVIN3 JTB HMGA1 RANBP1 VOPP1 KLF2 STC2 XRCC6 LPP TRAPPC4 HNRNPDL SLC35B1 MYADM TAF15 DOCK5 EIF6 NAGK PDLIM5 SPARC MTCL2 SRRT AURKA DGCR8 SLC25A39 PRMT2 LENG8 SLC20A1 EIF4G3 SBNO1 KLF6 TUBA1C PYCR1 GOLGA2 ATP1B3 TAX1BP1 SLC7A1 SSR3 UPF3A TSG101 GREM2 ATP5F1D HMGN2 MORC4 TAGLN2 POMP TNK2 LRRFIP1 ARHGAP1 FSCN1 RPS6KB2 CENPV COL2A1 CDC25B HSP90B1 RAI14 KIFC1 KMT2A PEA15 LYPD1 DDX39A PI4KA TBC1D10B CLMP NREP ADD1 CAPNS1 KRT16 TECR ST3GAL3 TIMP3 WIPI2 MT1A NUCKS1 RAB3B LRRC59 UCHL1 TES SMARCA4 UBE2K CCNL2 ERP29 GLIPR1 FHOD1 PLP2 ERGIC1 NAV1 PTX3 PCSK7 CTDNEP1 CKB CYB5R3 YWHAB SMURF2 RBM25 C1orf174 DVL1 ENO2 BGN CHGA DHRS1 KCTD20 FUS HLA-C JPT1 RAB34 ITGB1 MAT2A S100A16 PARVA CLTA VAMP2 CCN2 FLNB SCARA3 AXL DRG1 HLA-B CDR2L HSP90AB1 RHBDD2 LIMA1 SERTAD2 FAM114A1 CEMIP PAFAH1B1 SH3RF1 FOXJ2 LAMTOR5 GABBR2 APCDD1L NYNRIN DUSP14 SLC39A14 STRIT1 GGNBP2 SERINC2 TMSB4X PKM ENTREP3 CCDC92 TMEM214 NAP1L4 CRYAB IGFBP5 ATP2A2 IFT122 KIF1C CREBBP CSNK1D PLXNA3 DCUN1D2 RBPJ SPTAN1 USP21 TPI1 TCTA CAPZA1 MSRB2 ZNF580 SEMA7A PCGF2 BCL7B RGMB GDI2 MCM7 ARHGEF40 ARPC2 ARPC5 ELN LTBP2 MAP1A SUGP2 TMEM50A RHOG ANP32B TIMP2 DHCR24 SMTN PXN KHSRP TACC3 CAPN15 GIPC1 FOXP1 AHNAK HEG1 CREB3L1 ANK2 MAGED1 VASN S100A13 GBP4 PRR11 TTC3 ICMT ANXA5 CILP RTN4 THEM6 CNOT12 IFI27L2 SF3A2 SPATS2L NXF1 PFN1 IFFO1 RDH5 TUBB8 MKI67 APPL2 P4HA1 PLOD3 RAB11B IGFBP3 STK25 DDR2 CALD1 ARPC1A PRKCE BCLAF1 UFD1 EMP3 CAP1 PITPNM3 TM4SF1 CCT2 BOLA2B CDH2 SUPT16H SELENOW ZMAT2 NR3C1 SEPTIN11 HAPLN3 SH3BGRL3 KRT81 PLIN5 RAB1B DNMT1 NLK SRPRA ARHGAP35 CTTN ACTN1 PPP1R12A TBC1D2 ATXN7L3B TRAK1 RBM5 HDAC7 MYH9 ITGBL1 COL4A1 DSP SUN2 ANKRD1 BMERB1 MICAL2 YIF1A XPO6 ACTN4 PALLD CDK2AP2 CSPG4 TUBB6 NUP210 SEC16A CNOT1 ATP6V1E1 ASB2 AP2M1 RANGAP1 UBE2C PAXX GPAT4 RPN2 MTCH1 MEGF6 SREK1IP1 ZNF765 ACTG1 DDAH1 PRRC2C PRSS36 ATP1A1 AP2B1 FEZ2 SLC17A9 TPM4 GRK7 PFDN2 SCUBE3 ALCAM SNX17 ADAMTS1 CSRP1 PRM3 B2M NDUFA10 CLIC4 EBF3 MARVELD1 PHF5A RER1 SH3KBP1 FIBP SMAD3 KRTAP10-4 HSPB7 KRTCAP2 FMN2 MAPK8IP3 TRIP10 OTUB1 RGS3 DGCR2 PRPF8 PPP1R15A ACTR2 MYO1B ATIC APLP2 CAP2 CHMP1A PODXL CTSZ NASP SAE1 ARPC5L CAV1 HDGF MYL6 ZNF655 GLIS2 IGFBP6 UQCRQ UACA PIP5K1C ABCA9 AKAP12 PRPF38B IFT20 MTCH2 TNPO2 BAZ1B LMO7 PMF1 CCND1 ITGA7 ALDOA KPNB1 CDKN1A MTDH VCP ANAPC5 ORMDL2 SSRP1 EPG5 FERMT2 CHLSN EFEMP2 MCAM COPS3 NUP93 RAB5B IQGAP3 CST6 SERPINE1 FST KRT19 TOP2A TRAPPC1 SLC35B2 PSMC5 MT1E TUBA4B IER2 PLAUR ISLR2 VAT1

Column: pnas.2016322118.sd03.xlsx-Sheet1-Unnamed_1
Genes (42): DSCC1 RRM2 MCM6 RFC2 UBR7 CHAF1B POLA1 WDR76 RAD51AP1 GINS2 BRIP1 POLD3 EXO1 NASP BLM CDC45 FEN1 MSH2 ATAD2 E2F8 USP1 CDC6 CCNE2 MCM4 CLSPN CENPU UHRF1 CASP8AP2 TYMS RPA2 PCNA HELLS PRIM1 SLBP TIPIN DTL RRM1 CDCA7 UNG MCM2 GMNN RAD51

Column: pnas.2016322118.sd03.xlsx-Sheet1-Unnamed_2
Genes (54): CKS2 TTK CTCF KIF20B TACC3 BUB1 AURKB DLGAP5 HMMR BIRC5 CENPE CKS1B JPT1 TUBB4B CKAP5 CDC25C KIF11 NCAPD2 NEK2 GTSE1 CDC20 PSRC1 CDCA2 NUF2 CDCA8 CDK1 G2E3 HMGB2 LBR CKAP2L SMC4 GAS2L3 MKI67 PIMREG KIF2C ANLN ANP32E RANGAP1 AURKA UBE2C KIF23 CDCA3 TMPO NUSAP1 CENPF ECT2 TPX2 CKAP2 TOP2A CCNB2 CENPA NDC80 HJURP CBX5

Column: pnas.2016322118.sd02.xlsx-MS_gene_list-gene_sym
Genes (99): RABGAP1 LRP1 MYOF CSRP1 INHBA PPP1R18 ISLR GALNT1 ILK CALM2 ANXA2 UQCRQ CRIP2 ACTA2 ACAN KLC1 GSN SLC7A5 COL1A1 ADIRF CCND1 YIF1A PLP2 LASP1 TRMT112 ADAMTS1 CAVIN3 MYL12B VEGFC HERPUD1 PLXNA3 CRISPLD2 FSCN1 GLIPR1 PLPP3 COL3A1 EMP3 MYH9 MICAL2 THY1 ACTN1 TPM1 ANXA5 ITGA11 KLF6 TMEM119 CCN1 AXL BASP1 DSTN RRAS MAP1B ANXA11 FHL2 PFKP CDC42EP3 B4GALT1 MT2A LOXL2 RHOA TMEM98 CEMIP COL8A1 ITGBL1 IER3 PEA15 IGFBP7 CALD1 C12orf75 CAP1 STC2 THBS1 CCN2 ELN S100A16 PAPPA PLEC HMOX1 SLC38A2 SSR3 MYADM MXRA7 SERPINE2 HAS1 GAS6 SLC16A3 IFITM2 KIF5B TAGLN2 SERPINE1 FOXC2 NLK TAGLN SH3BGRL3 TUBB6 SLC3A2 CALU CCNL2 NREP
